Paper: PMC10673885
Source: Rummagene, which extracts columns of genes from supplementary tables. Genes are given as human symbols even where the study used another organism, and not in the table's order.

Column: 41467_2023_43376_MOESM8_ESM.csv--gene
Caption: high-speed Fluorescence Activated Cell Sorting with gating on live cells, memory CD4+ T cells (CD4**5**)  Supplementary Data 5
Genes (189): ABI3, ADGRE5, ADGRG1, AGTRAP, AHNAK, ANXA1, ANXA4, AP3M2, AQP3, AREG, ARMH1, ARPC2, BHLHE40, BTG2, C12orf75, C1orf162, C1orf21, CALR, CAPG, CCL3, CCL4, CCL5, CCR6, CCR7, CD2, CD27, CD300A, CD5, CD69, CD7, CD74, CD99, CDK2AP2, CEP78, CHST12, CLDND1, CLEC2B, CLIC1, CLIC3, CORO1A, CREM, CRIP1, CST7, CTSC, CTSD, CTSW, CX3CR1, DDIT4, DUSP2, EFHD2, F2R, FCRL3, FCRL6, FGFBP2, FLNA, GBP1, GBP5, GIMAP4, GLIPR2, GLUL, GNLY, GZMA, GZMB, GZMH, GZMM, HCST, HLA-A, HLA-DPA1, HLA-DPB1, HLA-DRA, HLA-DRB1, HLA-DRB5, HNRNPLL, HOPX, HSP90AA1, HSPA1A, HSPA1B, ICOS, ID2, IFI6, IFIT2, IFITM2, IFNG, IKZF3, IL10RA, IL2RG, IL32, IL6R, IL6ST, ISG15, ITGA4, ITGAL, ITGAM, ITGB2, ITM2A, KLF3, KLRB1, KLRG1, LAIR2, LBH, LEF1, LGALS1, LSP1, LTB, LY6E, LYAR, LYZ, MAL, MAP3K8, MAPRE2, MATK, MT1E, MT2A, MYBL1, MYC, MYL12B, MYO1F, MYO1G, NCF1, NFATC2, NHERF1, NKG7, OASL, PASK, PDCD1, PIM2, PLAAT3, PLAC8, PLEK, PMAIP1, PPP1R18, PPP2R2B, PRF1, PRR5L, PRSS23, PSMB9, PSME2, PTGDR, PTGER2, PYHIN1, RAB29, RAC1, RASAL3, RGCC, RHOB, RHOC, RIGI, RNF213, RUNX3, S100A10, S100A11, S100A4, S100A6, S1PR5, SAMD3, SELL, SERINC5, SERPINB6, SH3BGRL3, SLAMF6, SOCS1, SOCS3, SOD2, SPON2, SRGN, SRSF7, STMN1, SYNE2, SYTL2, TAGAP, TBX21, TCF7, TGFBR3, TNF, TNFRSF1B, TNFRSF4, TPST2, TSHZ2, TUBA1B, UBB, USP28, VAMP5, VIM, VPS37B, VTI1B, YWHAQ, ZBTB38, ZEB2, ZNF683
